Gene lists read by software from the paper's tables and supplementary files (Rummagene). Names were converted to human gene symbols, whatever the organism studied; row order is not kept.

Genes (82): JAK3 LYN NUMB NUMBL JAK2 ABL2 SRC APBA3 STAP1 BLNK NCK1 TNS2 SH2D2A BTK CRKL SH2D1B CCM2 DAB2 APBA1 FGR BLK ANKS1B DOK4 TEC MATK DAB1 PTK6 SHC3 DOK2 DOK1 INPPL1 SH2D3A STAT2 VAV2 LCK IRS1 RABGAP1 IRS4 ITK GRB14 STAT1 DAPP1 FES CHN2 DOK6 TXK FER CBL ANKS1A TNS1 DOK5 FRS3 LCP2 SHB GRB10 APBA2 CRK EPS8L2 SHC1 SH3BP2 GRB2 BCAR3 TNS4 HCK SLA2 GULP1 GRB7 SH2D1A ABL1 BMX RIN1 SH2B3 NCK2 VAV3 TNS3 SH2D3C APPL1 HSH2D YES1 RABGAP1L VAV1 GRAP2
Column: msb200872-s2.xls-Sheet1-Supplementary_Table_4_Equilibrium_dissociation_constants_for_the_binding_of_phosphopeptides_to_human_SH2_or_PTB_domains
Caption: Supplementary Table 4: Equilibrium dissociation constants for the binding of phosphopeptides to human SH2 or PTB domains

Paper: PMC2644171
